Paper: PMC8476893
Gene lists read by software from the paper's tables and supplementary files (Rummagene). Names were converted to human gene symbols, whatever the organism studied; row order is not kept.

Column: Data_Sheet_2.XLSX-Sheet1-Unnamed_0
Caption: Click here for additional data file
Genes (76): CCDC25, DKK4, PRRC1, EPS8L2, ZNF460, FZD9, CFAP251, ERP27, ZP1, AGRN, NME7, COA8, SOCS4, SMUG1, PRMT5, PRKCZ, EBF1, ITGA3, GOT1, NPHP4, PRELID2, AJUBA, BPNT1, LPCAT2, CRY2, MICAL1, SLC17A9, PARN, APOL2, AMBRA1, KMT2B, MIER3, UBE2L6, TIMM9, HENMT1, DCP1B, CRTC1, DCAF1, LTA, KLHDC9, STRIP1, CDKN3, LHFPL2, NENF, GLYCTK, DCTPP1, TMEM39B, TUBB2A, EHBP1L1, IWS1, USP19, DHFR2, PPP1R2, HAGHL, ENY2, GSTT1, KIN, RHOBTB1, ASPHD1, ARHGEF39, GLYAT, MIS18BP1, SUPT7L, WASHC3, CXCL11, THAP1, FUT8, ABCC5, ZNF92, SESTD1, ECSIT, EFNA1, TSEN15, TBC1D5, WDCP, SFI1
